Paper: PMC8513853 (part 1 of 4)
Source: Rummagene, which extracts columns of genes from supplementary tables. Genes are given as human symbols even where the study used another organism, and not in the table's order.

Column: ppat.1009412.s012.xlsx-Sheet1-Gene_Name
Caption: S8 Fig and **S3 Table**  Druggable Gene List of SARS-CoV-2 Proximal Proteome.Complete table of host genes found as proximal interactors of SARS-CoV-2 proteins. Drugs listed are reported inhibitors of the indicated host protein.(XLSX)  Click here for additional data file
Genes (47): PKN2 HSP90B1 PSMC2 PIK3C2A DOT1L SLC12A2 MARK2 CAMLG CDK1 DHFR DPYSL2 GLS MARCKSL1 NDUFA8 GABPA COL18A1 POLA1 PSMD4 PSMC5 RNASEH2A ABL2 PPP3CA EIF5A HSPA9 NDUFAF2 MARK3 SLC38A1 NOTCH2 BMP2K CYP51A1 PRKD3 RIPK1 STRAP PLK1 PTPN1 NUCB1 MARK1 HSPD1 HEBP1 GSK3A AURKA CSNK1D BCORL1 CSNK1E PXN HMOX2 MAP4K5

Column: ppat.1009412.s010.xlsx-Combined_List-Gene_Name
Caption: Figs 1B and S2, and **S1 Table**  Proximal proteomic interactors of SARS-CoV-2 Proteins.List of proximal proteomic interactors of SARS-CoV-2 proteins. Combined list contains all hits with SAINT score ≥0.9. Fold change values represent fold change relevant to two closest GFP control samples in regards to expression levels. Table of unique interactors lists host proteins only found as proximal interactors to a single SARS-Cov-2 protein. Remaining tables list full protein lists of each SARS-CoV-2 protein with peptide counts found for each host proteins and all GFP controls.(XLSX)  Click here for additional data file
Genes (1017): CKB CD99 PHF5A ITM2C EFNB1 TXNDC12 PLD3 CPSF7 CYB5R3 ZDHHC3 THOC3 WIZ PYCR2 UBIAD1 STAM2 EPHB4 CCDC138 UGT8 OCRL AUP1 CFAP298 MCRIP2 ACOT1 CAPZA1 NOAZFP UBXN6 VTI1B GABARAPL2 SENP2 STX12 C1orf52 CD2BP2 TRIP6 EYA3 LGALSL WDHD1 GDI1 BMP2K IGF2R ARFIP1 NUDCD2 SCFD1 BNIP1 ZNF362 NUP62 SMAP1 ANO10 ZMYM4 PSPC1 EIF4H BCAS2 PIK3C2A YJU2 TTK REEP4 IKBIP CKS2 NACA PRDX4 DNAJC8 PIGO GABPA HBS1L HMGB2 RAB6A LSM14B ATG4C STAM EMSY SNX3 POM121 CALR CDC20 COG1 PLRG1 GBE1 HSP90B1 ENAH NENF WIPF2 SHTN1 NOPCHAP1 SDF4 GOLGA5 RBBP5 RPN1 SCYL3 SRSF10 CELF1 NAA30 MACO1 RAE1 NCK1 SPINT2 PITRM1 COG4 TPD52L2 MOV10 TMCO1 HSPA13 NSRP1 KIDINS220 CEP41 LAMC1 ETFB CHID1 DNAJC9 TXLNG MIEF1 RCN1 NUP54 PDCD5 DDX6 CRKL TEX264 RBM10 STX10 NDRG3 RADX EPN1 VAPA STX8 MYCBP2 GSE1 TWF2 DHRS7 FAM234B PSMC5 CDK1 NPC2 LASP1 LDHB DVL2 JMJD1C GATAD2A MPZL1 RPS6KB1 PIGK ERP29 PCNX3 HAUS2 ERLIN2 TTC4 U2AF2 LIMA1 NOB1 NOSIP HSPB1 CDKN2AIP CDCA5 PRKCSH AHCY ASF1B GTF2F2 DNAJC17 TXNDC9 CAPRIN1 XIAP UBE2J1 PRKD3 NSMCE2 ARL6IP5 ZNF830 ZFR PXN CCDC22 EPB41L2 SRA1 SEL1L PPIA HSPE1 RNF113A ERP44 TAB1 PSRC1 YIF1A SLITRK5 SEC24B PBK RAB27A CISD1 VPS72 ATP1B3 PPID SCD5 ACBD3 STXBP5 PSMC3 NUDT11 STAMBP RBM22 MZT2A ATXN2 ITM2B ERGIC1 BOD1 TJP1 MNAT1 TAPBP UPF1 LEMD3 VPS45 MRPL37 RUVBL1 SPTLC1 SLC3A2 AURKA SMAP2 TNRC6B VAMP7 CEP43 IFNGR1 HELZ SNRPB KIAA1143 RHBDD3 KIAA0319L UTS2 PGRMC2 C1orf198 TBC1D5 RAB23 COPS7A STX6 EHD4 DAG1 ACAT1 SLC30A6 ALKBH5 GANAB KEAP1 SPTY2D1 CNPY3 PLOD1 LAMTOR1 EIF4EBP1 PDIA6 CDX2 STRBP CCNB2 HEXB YBX1 ESYT1 NUMB VBP1 CAPZB ABLIM1 PFDN6 AGFG1 ZC3H15 KIRREL1 RABGEF1 PALD1 PEX19 ZC3HAV1 HEBP1 RPS21 ARPC1A MTHFD2 EPHB2 COPZ1 ATP5F1C POGLUT3 CCDC47 SLC33A1 EIF4ENIF1 EIF4E2 STXBP4 MAGOHB GJA1 PCM1 SLC12A2 NOMO2 ARL1 NUP35 EGFR SNX27 PHC2 RAB8A KHDC4 CCDC85C ARPC2 LRBA GPR180 ARFIP2 SCPEP1 SNX4 VIPAS39 WBP11 CLIC1 LTAP1 WBP4 LIN54 RBM27 FAM114A2 EMC2 G6PC3 LMNA RPS10 RNASEH2A MEX3A SRPRB SLC35E1 MARS2 PDLIM7 CSDE1 NUCB2 PAK4 USO1 CCDC8 LZTR1 CENPH UFD1 HMOX2 CASC3 TFAM CCDC50 STX3 WDR11 TBC1D22B GDI2 CWC15 RABAC1 ZC3H14 SLC1A5 ARID1B FRG1 SSBP1 ASPH TDRD3 RIPK1 TMSB10 CHEK1 PGAM1 MCM3AP EIF3H NUP88 PPP1R10 ERBIN GLG1 CSNK1D TMED8 ATP13A1 GOLGA2 GPATCH8 CCDC124 GOPC SACK1H TRIM33 RACGAP1 OSBP PPHLN1 ARHGDIA NIFK P4HA1 GPC4 GPRIN1 NCK2 ETV3 UBAP1 USP30 NUP210 ITSN2 SLAIN2 SCYL2 PIH1D1 KATNB1 HM13 GPATCH4 FKBP5 USP10 MRPL12 PSME1 KPNA3 ZNF148 WDR41 SRP54 CHMP5 SLIT2 NXF1 MARK2 FERMT2 SNX17 TRAPPC8 YEATS4 KIN TMED10 USP39 CPSF6 HNRNPUL1 TMED9 PBXIP1 AP3S1 SORBS3 TFRC CENPF PICALM GALNT1 DBNL FHL1 AKAP1 ZNF318 IREB2 SUMF2 UBXN4 PDCL3 SEC24A TMEM201 SRPRA STT3B RAB11FIP2 CLPX AP2M1 AP4M1 PYM1 SETD3 ERLIN1 SHMT2 GPR50 LATS1 PTPN13 HSPA5 DPH7 SSRP1 AKAP12 EIF3A ACACB MARCKS KTN1 LARP4B SNX1 STX7 TGFB1 RAB1B CISD2 CD320 CACUL1 USP33 CDC5L LTV1 ERO1B EMC7 HNRNPA1 FBXL20 EFHD2 LRPAP1 DOT1L KHDRBS1 TMEM115 WAC TSLIG3A GLA ARFGAP1 HYOU1 PRC1 EHD1 ATP6AP1 CHORDC1 PALLD MARK1 EMC3 SALL2 SMNDC1 DSN1 CALU CPD PREB SIX4 SHB NUDT5 CSTF1 ZFP36L2 DDX39A MARCKSL1 SPRY1 DDX41 RAB7A FAM47E-STBD1 R3HDM1 RER1 ZFPL1 YAP1 PLK1 FUCA2 GPALPP1 TACC1 NELFE CDKAL1 NSDHL ORMDL1 TRMT10C LSM14A JAM3 EFTUD2 BUD31 VPS13C ARCN1 G3BP1 LARP4 HMCES BAG3 CCNA2 IST1 DHX15 ESS2 SYAP1 UBE2T SEC13 SSB EEF1D PDIA3 SLC38A2 SYNGR3 UNC5B CDC6 NFXL1 SLC20A1 SDK2 VPS51 ARK2N CIAPIN1 MAVS NUP98 STX5 PTPN1 PSMD1 SDCBP SECISBP2 UNK JUP SPAG7 PRKAR2A TRIM4 FAM135A TSLIG2 NSFL1C ERLEC1 POLA1 SERPINH1 VPS33B CBR1 PFDN2 RAB32 PKP2 PKN2 MAX NUP42 HLA-A TMX1 POGLUT2 USP6NL PRRC2B COPG2 GGA2 RBFOX2 PLEKHA1 NFKBIE SIL1 MARK3 MBD3 AATF UGGT2 RBSN PPP1CC CDC50A GOLGA3 SLC30A5 DNAJC1 ANKRD27 SH3GLB2 SNW1 NANP ZNF552 SUB1 STAU2 UBFD1 RPP38 SPART RPS3 CCAR2 QKI RAB13 TMEM209 DCUN1D5 WDR70 EFNB2 MICALL1 HLA-C SUGP1 CANX BSDC1 SNX6 CHMP2B DDX1 PDLIM3 ATPAF1 ANTXR1 GABPB1 GLS CCDC134 BLZF1 TEX2 C2CD5 SNAP47 SNAP23 EPB41 RCC2 RTF2 WARS1 CDC25C MBNL1 TMEM109 GLB1 ARPC3 JAGN1 GATAD2B GLUL CACHD1 PINX1 STEAP3 SFT2D3 DCTN2 DHFR LMAN1 ILF3 MACROH2A1 CNPY2 MKRN2 GPAT4 NUSAP1 SPDL1 DCTN4 RPS24 TARS1 AMOT OTUD5 GNS PAICS RBM33 DCP1B TES MAP4K5 VRK2 MGAT2 TLE4 CBX3 EDEM3 GPKOW NDUFAF2 ARFGAP3 LUZP1 DSC3 KHNYN SNRNP40 GPS2 BAG2 NMT1 PIP5K1A NRBF2 PSME3IP1 GSTM3 TBC1D23 STX16 FAM177A1 NUMBL CEP85 PROSER2 SLC38A1 MMGT1 P4HB POFUT1 NDC80 GORAB WDR45B TOR1AIP2 PKMYT1 CSNK2B WDR44 ATF6 USE1 RRM2 ZMPSTE24 INPP5B LYPLAL1 ARL6IP6 GGA1 PPP3CA TMX3 TMPO PCSK6 ZNF24 SH3D19 PCYOX1 EIF2B2 COL4A2 ATP6V1B2 TMF1 ADISSP VPS39 SPAG9 SNX2 UNG MFAP1 YIPF3 PDIA4 DNAJC25 CEP55 CSNK1A1 NFX1 CSRP2 RBM7 LRRC59 PSAP TRIP11 N4BP1 QSOX2 PPIB TTC17 NEK1 CLIC4 ALDH16A1 HEXA NOTCH2 SIPA1L3 CETN2 STC2 TCEAL4 SGTA CWC22 DPYSL2 RAB11FIP5 PRPF18 XRN2 TMEM131L CLINT1 TTC13 ZBTB9 LIN28B JUN FKBP8 ACTR3 DAZAP1 EBAG9 APLP2 BET1 MESD ZNF207 SLC30A7 POM121C CDC42EP1 SCAMP3 ENDOD1 PCMT1 ZMAT2 TMEM214 RPAP2 CXXC1 SYNE2 FKBP10 ABHD12 WWOX CKS1B RAD51AP1 RBBP7 YES1 ATP7A CAMLG DPY19L1 UBN2 ABL2 MEF2D BSG LPP LSG1 ARHGAP1 APPL1 MEA1 RAB3GAP1 NUCB1 LSR PEAK1 BPNT1 HEY1 RPS27A TAB2 VMA21 PPAT LNPK STIM1 NCOR1 SNX5 LRATD2 CWC27 MRPS31 CWF19L1 NECAP2 KIAA1671 C9orf78 PDIA5 ZFYVE16 VPS54 IGF2BP2 AHCTF1 UBL4A VAMP8 COPB2 SEC61B HNRNPDL PAN3 TRIP4 MPHOSPH6 EIF3G EXT2 HSPA9 TRAFD1 EIF5A HINT1 EIF3D NOS1AP SEC31A SNAP29 HSPD1 MRFAP1 EIF3B CSNK1E BRIP1 GCC1 ZCCHC9 NECTIN3 B3GLCT CAP1 NELFA MAP7D2 RHBDD2 SPATS2L BCL10 NOP16 RALY ALYREF CNOT2 AGA TMTC3 ANKLE2 FKBP3 PATL1 CDC40 MCM10 SAP130 API5 GTF2E2 FUS TLE3 COG2 SEC23IP HS1BP3 PSMC2 THUMPD3 RBPJ SYF2 ECHS1 MAPT CCNB1 BAIAP2 GRK2 CKAP4 EFHD1 RP9 ARFGAP2 NECAP1 MED8 APP FLVCR1 SDF2L1 RPSA ATP1A2 CACYBP CPAP MXRA7 GALNT2 ARRB2 STRAP PMPCA STAU1 MANF ZDHHC5 GTF2B SPCS2 PYCR1 PPM1B VAPB EMD BCORL1 P3H1 RSBN1L NUDT3 CRTAP RBMS1 COL18A1 MIA3 POGLUT1 NUP43 RPLP0 GPX8 RBM12 NCOR2 STIM2 PIP4K2C TMEM131 ZDHHC17 HAUS8 PDAP1 SLC6A15 PGRMC1 SNRPB2 CC2D1A EWSR1 ZCCHC8 CLCC1 ADAM9 NUCKS1 VAMP3 GATD1 PLEKHA5 INPP5F HDGF PABIR2 SSR4 TRIM47 BTF3 TMEM59 NECTIN2 CCDC107 TXLNA CTNND1 EHBP1 VAMP4 HNRNPR SPCS3 SSR3 KNOP1 IRF2BP1 KIF14 NCOA5 SIPA1L1 TMEM9 MCCC1 RABL3 RAB11FIP1 CCAR1 DNAJA3 SYNJ1 NUP214 UGGT1 SEC16A TAF9B PPM1G DHX16 NT5DC1 BCL9 RUVBL2 ZFYVE27 ITPRID2 TMEM41B SCYL1 ARL13B EIF4G2 EMC1 CYP51A1 SSR1 PELO LMNB1 SLC19A1 DNAJB12 ZNF598 PSAT1 AKT1S1 MAZ RBM6 PSMD4 SLC16A1 YIF1B DNAJC16 NFRKB RPS15 TAF9 APBB1 VANGL1 TWF1 ZDHHC20 ITGB1 RPL10A MTDH OCIAD1 AP1G1 PDZD8 DPH5 WLS DNTTIP2 GLE1 RAB6B DNAJC3 DSG2 SCARB1 EIF2A PUM2 JPH1 YTHDF2 BCAP31 ZRANB1 ATP5F1B IGBP1 TFCP2 NUDT4 SCAMP2 POLDIP3 G3BP2 ALDH3A2

Column: ppat.1009412.s010.xlsx-Unique_interactors-Gene_Name
Genes (467): PIP4K2C BCAS2 TRMT10C EFHD1 GSE1 KIAA1671 RNASEH2A VPS13C MCRIP2 SSBP1 HMGB2 SLC20A1 TFAM GDI2 CCDC138 ZDHHC3 COPB2 PYCR2 RAE1 MZT2A CAPZB PYCR1 CSNK1D GSTM3 MOV10 LMAN1 USP39 NCK2 ZFYVE27 COG4 NUP214 BUD31 DVL2 STT3B DPY19L1 VPS39 KHNYN GLE1 USP10 ARPC1A RBSN GGA1 LARP4 SYNE2 CPAP SSR3 EFNB2 RAB6A COPG2 POM121 FBXL20 HBS1L TMEM131L YTHDF2 MEF2D ALYREF MAP7D2 SENP2 NSDHL PSME1 PPAT PRKAR2A LATS1 TTC4 LZTR1 SETD3 HSPD1 LDHB PSMC3 YBX1 SDF2L1 SNRPB TMX3 AHCY SNX17 TSLIG3A CDC50A DDX39A JMJD1C GNS ZC3HAV1 PRKD3 MCM3AP GLS SLC16A1 C2CD5 MRPL12 FAM114A2 CAPZA1 ETV3 AATF KIRREL1 ARL6IP6 PKP2 NCK1 TRIP4 GPATCH8 ENDOD1 ARID1B DNAJC17 RBM10 PCYOX1 KIDINS220 TAB2 STAM ATXN2 ANKRD27 CHEK1 MPHOSPH6 ATP5F1C FAM135A SAP130 TRIM47 NFRKB TWF2 PDIA6 DAG1 SNX4 CAP1 ZDHHC20 EIF3B DDX41 XIAP AGA SEC13 CCDC107 SEL1L CEP43 ATP1B3 MYCBP2 B3GLCT MRPS31 PSAT1 TAPBP PPM1B CDX2 COG2 PLK1 POLDIP3 ZMYM4 ARL1 SDK2 UTS2 NUP43 AP3S1 VMA21 UBN2 MED8 STX7 ZC3H14 TBC1D5 NSMCE2 DDX6 PDCD5 EMC3 CRTAP WDR11 CACHD1 CCDC8 PBK CCDC85C HNRNPUL1 NUDT3 SPATS2L RAB13 OCIAD1 DCTN4 ERO1B RACGAP1 MAX EFTUD2 EPN1 NXF1 CACUL1 SYF2 CCDC22 APPL1 CKS2 ATP7A FERMT2 PCNX3 NUDT11 NUP88 SCYL2 BCL9 EMSY CDC25C ALDH3A2 RBM6 TWF1 DCP1B BRIP1 WDHD1 PKN2 COG1 GABARAPL2 CIAPIN1 SRSF10 RAD51AP1 ZNF207 GPS2 MRPL37 SH3D19 KIN KHDRBS1 LMNA GORAB CD2BP2 NIFK GRK2 GTF2B EIF2B2 CNPY3 FAM234B PINX1 TMEM201 SEC16A UBAP1 CACYBP ATG4C GALNT2 MCM10 PPID ETFB CD320 CCNB1 SLIT2 SNX6 SHMT2 EMC2 POGLUT2 ATP5F1B VPS33B PPP1R10 EPB41L2 SCAMP2 CSNK2B R3HDM1 NOP16 RP9 EXT2 G3BP2 PRRC2B ZFR NDC80 PELO LIN54 HNRNPR CISD1 LIMA1 P4HA1 PSAP DAZAP1 PHC2 STX8 ZBTB9 CWF19L1 HNRNPDL MCCC1 COL18A1 RAB6B INPP5F RPLP0 NUSAP1 ZNF318 SNX27 ADISSP PAICS RPS6KB1 ORMDL1 SPINT2 PUM2 IRF2BP1 LIN28B PEX19 MGAT2 TSLIG2 ATP6V1B2 CENPH SLC38A2 SALL2 IGBP1 EPB41 GLA EIF3A SSRP1 DSN1 DPH7 IGF2BP2 HSPA9 KIAA1143 RPS3 KHDC4 RAB32 HDGF LSG1 PFDN2 CDC6 ARK2N ARFGAP1 BPNT1 STX16 WBP11 ITM2B HSPE1 UPF1 RHBDD3 POLA1 ZNF552 CWC22 CSDE1 ASF1B OCRL VIPAS39 ZFP36L2 RAB27A ATF6 UNC5B EIF3H TRIM4 ZCCHC9 DNAJC25 CLIC1 ZFYVE16 WDR44 ZCCHC8 EHD4 TMED9 GABPB1 PLEKHA1 MEA1 NDRG3 AP1G1 JAGN1 ZRANB1 UFD1 NUP98 VPS54 WIZ SLC30A7 TXLNG ESS2 GLB1 NCOR2 KEAP1 NAA30 TTK RPS10 SHTN1 SIX4 PIGK TMEM59 PITRM1 G6PC3 TLE3 EPHB4 NUDCD2 ARHGDIA THOC3 UNK USP30 GGA2 DNAJC16 THUMPD3 GOLGA2 TJP1 CDCA5 PABIR2 DHX16 MKRN2 MTHFD2 CCAR1 EPHB2 COL4A2 ATP6AP1 PSRC1 TPD52L2 NELFA OTUD5 NDUFAF2 LMNB1 SNX5 NECTIN3 PPM1G STXBP5 KPNA3 DNTTIP2 CHMP2B YEATS4 MACROH2A1 ITSN2 LSM14B USP33 CENPF RPSA WDR45B SUGP1 RIPK1 USP6NL ZNF148 ZNF830 AP2M1 ACACB FKBP5 RBM12 TGFB1 STC2 NEK1 POGLUT3 SYNJ1 NUCB1 HS1BP3 AP4M1 ATPAF1 GLUL DHX15 LYPLAL1 POM121C SCARB1 STX3 USO1 FAM177A1 PMPCA PPIA BMP2K SDCBP SPRY1 MEX3A MRFAP1 TBC1D23 EHD1 LRATD2 ERLIN2 PDIA3 PRC1 NPC2 ACOT1 JUP BCL10 EIF3G ZC3H15 EGFR BCORL1 VANGL1 NOS1AP PIK3C2A CXXC1 AHCTF1 AKAP12 TXLNA VAMP4 CDKN2AIP TRAFD1 QSOX2 PBXIP1 CLPX CCNB2 CHORDC1 NANP VPS72 ANTXR1 TMSB10 NUCKS1 QKI STAU1 CD99 SNRPB2

Column: ppat.1009412.s010.xlsx-N-GENE
Genes (2094): PAWR TPX2 EPRS1 RUVBL1 NF1 VKORC1L1 CENPF RANBP3 PAXX WIZ NUDT4 CAMSAP1 NOC2L RPL34 PCMT1 PLXNA1 JPT1 OTUD5 UBAP2 GPATCH4 CNN2 DDX20 YWHAQ AGFG2 PGK1 MSH6 DDX51 NUP155 MTA1 BLOC1S4 RPS18 NUP160 VCPIP1 TMED8 PRRC2B CFAP298 DDX5 VTA1 MAP7D2 MED23 ZNF281 RBM27 RPL36A UNK TMEM263 SHB SEC61A1 SAFB2 YBX1 POLA2 RRP15 KRI1 RTN1 RNF213 GMPPA AURKA CDK6 UGDH RRP1B GSK3A FAM53C GCH1 NSMCE2 SNRPG ZNF362 C2CD5 SEC61B PLK1 UFD1 NBN ATP1A1 NUCLEOLIN TTC28 ABCD3 HNRNPL U2SURP HECTD3 RPL13 ACAA1 NUMB TUBB8 BRD4 GSK3B STRN RFC4 ACTB KIF5B XPO7 PRC1 ASCC3 TUBB2B ABCF2 KRT9 HNRNPA0 GOPC MYO1C CPSF4 RESF1 FAM50A MRPL53 MED15 PIN1 PYM1 SF3A1 CUL3 CACUL1 CDC73 CBR1 TUBAL3 EFHD2 UBXN7 PGD STAM2 KDM4A ZC3H4 HCCS GNL2 ZNF592 ORC6 MGA PEX11B SQSTM1 TFIP11 NOSIP IFT27 RPL37A CAPZA1 SERBP1 DBN1 SET NOP2 RPLP1 ERBIN ANLN HSPA9 SPDL1 DDX3X STXBP4 DHX37 SFPQ FHOD1 STARD9 RPL7A DNMT1 HOXD13 NUDCD3 QNG1 PALLD SALL2 RBM12 IFT57 DSN1 NOLC1 KNL1 PRKCD CAPRIN1 CNOT4 HNRNPR ZNF830 HDAC1 TJP1 SUGP1 DENND4A USP34 NUDT5 SPAG7 RAI14 GPATCH11 THG1L GBX2 G3BP1 CFL1 CDK12 ZWINT NANS TAB2 RP9 RPL7 SNRPE LZTFL1 MARF1 DNAJC17 NUFIP2 PCID2 NDUFB9 NUDT3 STK3 ARID3B NDUFB10 SPATS2L KATNB1 ACTBL2 POM121 FERMT2 NEK7 GCN1 LIMD1 LRRC40 EGLN1 NCOR1 MCM7 MAT2A PRKRA PPA1 SF3B3 YLPM1 DTNBP1 RNF113A TCERG1 ANXA11 RPL28 BOD1 IST1 STAU1 NOC3L ACTA1 OTUD3 COPZ1 PES1 CDK1 EIF3J CASC3 ATXN2 MYBBP1A ESS2 PFKM AIF1L ARHGAP1 ECD BRCA1 EXOSC10 GPBP1 YTHDC2 MTCH2 VDAC3 ADAR NAA40 CCAR2 AHCY TARDBP CASP2 MYH9 XAB2 DSG2 NRDE2 HAUS3 PHF23 DHFR DDX18 FAM117B ZNF703 HK1 NOB1 EWSR1 RAB5C MARCKSL1 RIPK2 DRG2 TENT4B UPF3B DICER1 RPS7 TRIP4 CWC22 KIF14 CTU1 NUP54 NDC80 RPS11 NTHL1 SPTLC2 INPP5F SEC23IP CALD1 THUMPD3 ALKBH2 BUD13 WDHD1 EIF5 RPS3A RAB3GAP1 TNRC6C KRT14 PCBP1 ZC3H14 ARFGAP1 TUBA1C METAP1 TUBB4B TMEM201 USP39 CCDC47 PAK4 RPL18A TPGS2 FNBP1L GHDC HABP4 PPAT DNAJB1 MOCS2 RHBDD2 SNF8 GATAD2A DYNC2I1 STRN4 NUP188 BPTF SNAP23 GLE1 DNAJB12 FBXO30 TLE4 CLASP2 NUP50 JPH1 AP2A1 HACL2 KDM2A SUFU ZNF22 DDX47 PPP3CA NELFA TNRC6B CCNB1 MASTL REPS1 AHNAK H1-0 ZNF624 CLK3 EEF1E1 HNRNPAB RDH11 SETD7 EIF4A1 DACH1 HBS1L NPM1 SH3GLB2 ERCC6L EIF3L SPRTN PUS7 FBRS INCENP RPSA MAML1 TAF9B CDC25C FRG1 ATP2A2 CHMP4B GLI3 EEF1D SRP68 DTWD2 KDELR1 MARCKS WBP11 NSD2 BAG4 MMS19 RBBP7 TTF2 RO60 RPS6KB1 CTBP2 CAMK2D ARFIP1 HDLBP STEEP1 CCDC138 PRCC CAND1 RAE1 YARS1 PUF60 PDCD5 SNX4 EPN1 TSR3 MED12 CHERP ATM AP3S1 POLD3 MAPK1 NCAPG ALDOA PRMT2IP EFHD1 ABCB7 EIF2S2 LTV1 TUBGCP3 PTK2 IRF2BPL PLK4 HSD17B4 IPO4 MFF ABHD16A RPS26 TCOF1 PDLIM4 BCKDHB UTP18 DMXL1 GPATCH8 WDR18 WDFY1 KPNA6 TMED5 TOMM34 TM9SF3 DNM2 NDRG3 DTL CSK CDK13 SPAG1 H2BC11 GTF3C2 MINK1 YY1AP1 PIK3C3 RPA1 GNB1 DDX56 RBM4 FKBP4 ZKSCAN4 CKS2 GTPBP1 MSTO1 ZNF24 CYFIP1 SLC27A4 PSMC3 SCYL2 SLC25A4 PPP1R9B EDC3 ZYX PRPSAP2 NUP42 OLA1 ANXA2 TRIO HOXA5 CWC27 CHMP5 RPS2 TDRD7 DHX30 BYSL ATG4C CORO1C KNSTRN SACS PPP4R3A EIF1AD RPN1 ELP1 HLA-C NT5DC1 ATG3 JADE3 KIF11 DNAJB4 MAP7D3 ZNF768 SPEN BAG5 HNRNPA2B1 ABL2 BUB1B TXNDC9 STRBP HCFC1 LBR UBE2Q1 PIK3R4 CSE1L POGZ TXLNG CRKL VGLL4 ZFR SMG8 P4HA1 IGF2BP2 PSIP1 NUDC MRPS9 DDX21 ADSL NOL11 AP1G1 CSPP1 KEAP1 SUB1 MSL1 AVEN SYNJ1 S100A7 POLR2M HSPA5 WAC CLINT1 IQCB1 XRCC1 USP15 MON2 CRK SNUPN AIFM1 S100A11 MTOR CAMK4 ASCC1 CMTR1 SEC24A SRP54 TRIM26 HEATR1 GRB10 PEAK1 SLAIN2 PLAA DNAJC7 HSPE1 PRIM1 SUPT16H PSME3IP1 STRIP1 NSD1 SCAMP4 SRP72 IRF2BP2 TELO2 MCM3AP SESN2 MTMR6 DAZAP1 PSMC2 PBK L3MBTL2 RBM10 EBP APBB1 THRAP3 L3MBTL3 G6PC3 SND1 ABI2 ADNP GNE BICD2 MED1 GANAB URB2 CDC42EP1 DVL2 FAM107B PSMD13 COPG1 HNRNPF LPCAT3 HNRNPH2 ACACA CTNND1 EPB41 PRDX1 XRN2 PCF11 EIF3K RPS3 KRT5 INTS4 HINT1 DLGAP5 NAT10 KDM3B SF3B2 NDUFV1 PGRMC1 PPID SPART RPL15 CERS6 CEP44 STIP1 GGA2 DNAJC12 TEX2 PSMD14 TYK2 PSMD6 CHMP1A SEH1L C1orf122 RAB6A EPB41L3 GPN1 ANKRD17 RPRD2 DDX27 RAI1 AKAP8L RAB7A TAF15 EDRF1 COBLL1 DHX15 H2AC14 YEATS2 TAF6L SLC4A1AP SNX3 UBN1 FUBP1 GTF3C1 RSBN1L DENND4C CNOT1 DNAJC10 PLEC SDK2 SYF2 NTMT1 IFT54 RPS16 SMARCC1 CCT2 TRIM28 NFKB1 PDIA6 FCF1 TMOD3 RPS10 ACAD9 ZNF512 MTA2 TTN PHF8 UTP3 RBMS1 CCNT1 PTGES3 PHACTR4 DARS2 WDR41 EIF4EBP2 RPL11 SH3GL1 ETF1 RPS12 CDC123 EIF4G3 ILF2 RNMT MTR TIPRL LAMTOR1 KHSRP PATZ1 FAM114A2 NHLRC2 FLYWCH2 RBBP6 MICALL1 NCKAP1 GXYLT1 GOLPH3L TBX1 CLASP1 SF3A3 ELP4 FAM120A CUEDC2 MNAT1 RBM39 VANGL2 CETN2 RPS5 CHAF1B NKRF CACTIN LCOR SCYL1 SNX6 CAP1 SLC16A1 HSP90AA1 TXNDC5 NUDCD2 NOP58 KDM3A WIPI2 CCP110 FXR1 TSC1 RBM17 GPBP1L1 TUT7 XPO1 ARHGAP17 PPP1R12A NARS1 PELO TASOR CDK9 RNH1 PDHA1 PARP1 CBX3 APC EMC8 MAP1B MKRN2 CCT4 CNBP PRPF4 GPRASP2 MKI67 ANKS1A SCFD1 LIN54 UFSP2 SHC1 KIF23 MARK3 RPL4 PSMD11 IPO5 LRCH2 PDLIM5 WASHC2C NOAZFP GALK1 PSME4 OCRL FIGNL1 C9orf78 CKAP5 ORC3 INTS1 TRIR CTNNA1 CHMP2B SON ATP6V1B2 EIF2B3 TARS1 HAUS8 RIC8A NAA10 CCDC120 GTF2F2 SENP6 GOLPH3 AGFG1 PLCB4 DDX42 MRM3 GAR1 USP48 UQCRC1 CPNE3 CPSF7 HAUS4 CCT7 PSMC5 IPO8 RNASEH2A CFDP1 CENPI HAT1 FUS LSM14B NCBP3 PPHLN1 BCLAF1 ATP5PO MAPRE2 SNRPF DSP THOP1 ZC3H11A MRI1 WTAP NEK3 HERC2 NAA35 CHTF18 RPS17 ILK PICALM CCT6A TAF3 DYNLL2 DNTTIP2 TMEM161A API5 ATAD5 NECTIN2 EIF5A TMEM33 RTF2 PRMT7 PGAM5 EI24 PARD3 HOXC10 CDC37 TEX264 LDHA RPS8 GNL3 S100A9 DDX24 NCK1 HSPA4 NUDT11 IGBP1 STAU2 NUP133 PYGL CPSF6 KIF1C AUNIP PSMG1 SLC44A1 GATAD2B AKAP8 SBNO1 TMPO CBX8 CHAMP1 EIF3C MRE11 RPS15 SCRIB C9orf40 RANGAP1 ARHGAP11A SART3 TRIM33 NEK4 ALDH18A1 GNL3L EIF3A IDI1 ARPC5 RACK1 SMG9 ACSL3 DOCK7 NUMA1 RC3H1 CGN DIS3 CTTN POLR2B KRT1 EIF3G NR3C1 NOL8 RBPJ SMARCE1 GNAS BSDC1 HUWE1 MECP2 TRIP6 TBC1D4 NANP HSPA8 LTN1 RPL12 DDT MAVS STAT1 RRM2 TACC3 PPP6C POLR3C PKN2 DHX38 SUPT20H TTC1 QTRT2 ADD3 UBXN6 U2AF2 UNC45A COPS3 BUD31 TIAL1 HACD2 LIN9 STXBP3 KMT2A PDS5B MAGED1 RRP9 FHL1 PEA15 RREB1 GBF1 KHDC4 LSM14A SNX1 WAPL PPP1R10 FOXC1 LARP4B NSA2 SYNCRIP PFDN2 ARK2N SLC25A10 DHX36 CPLX1 LRPPRC BAIAP2 TRIM4 PELP1 MATR3 TAF9 ARID1A FARSA FMC1-LUC7L2 SDAD1 BAIAP2L1 RBM6 TAGLN2 C1orf174 GLYR1 DSTN BAZ1B ARF3 TRMT1L PPP1CB NAA15 PSME1 SHPRH MGST2 CNOT3 KPNB1 CPSF2 CEP41 CCAR1 NT5DC2 NUP98 EIF3F GNAI3 ATP5F1B TRAP1 UBE2D2 SEC23B TCF3 ZNF207 NEBL DOLPP1 INPPL1 LPP HNRNPUL1 RFC1 MT-CO2 CHD4 ALG1 DHCR7 NUP35 PTAR1 ELAVL1 PPP1CA KIAA1143 NOL9 ZNF143 EIF4H XPOT ZBTB21 FKBP3 CSNK1D TUBA1A PTDSS1 CNOT10 FANCI HRNR CEP43 SKIC3 RPS14 DDX1 RNF114 NCBP2 RPL3 VKORC1 MLXIP FAM193B ST13 SACK1G EIF3E PRUNE1 HSPD1 ELOA MYH14 CAPN7 FAU STRAP TPD52 XRCC5 POLR1A KIF18A PPIL4 SCRN3 PDE7A FXR2 MPDU1 NSRP1 MAP4K5 ALKBH5 CAMSAP2 ALDH2 GBE1 KLC1 LMO7 CLTC CPEB4 RPS13 ZBTB9 ZBTB11 SH3PXD2B NDUFA8 ECT2 NUP205 VEZF1 UBXN4 ESF1 POP1 TIMM13 GLRX3 STRN3 NMT1 CAPZA2 ATP5F1A CAMSAP3 FUBP3 DDX6 POLR2A IRAK1 AKR1A1 SNRNP200 CISD2 ZC3H15 ZFC3H1 GART STIM1 VAPA SF1 GJA1 MSH3 RPS4X ARHGAP21 RLF POLR3A RAB21 AGTPBP1 RPL27 PLIN3 NCK2 PINX1 EIF2D MCM6 POLE ETAA1 NONO ATXN2L FBXO5 FAAP20 KLC2 SURF4 TDRD3 DHX57 YTHDF2 TWF1 ARHGDIA AASDHPPT KATNA1 SOAT1 YJU2 STK25 TUBE1 MARK2 CSNK1A1 TAF6 COPS8 C1orf35 TRIP12 NUP214 RPS29 XRCC6 MTPAP CEBPZ WDR45B EPB41L2 EZR BCAS2 NHERF1 DNMBP DYNC2H1 PFKP PABPN1 TCP1 ZNF787 MAP4 DDX46 DDX17 CEP55 PC NDUFA10 TUBGCP2 TRMT10C CAMK1 EIF2AK2 ILF3 TRMT112 TARS2 NVL PGAM1 SUGP2 TK1 RAD54B LARP6 CC2D1A TXLNA ASF1B MRFAP1 ALKBH3 SACM1L RANBP2 PMF1 AKAP11 NUP62 EMD BCAP31 GCLM FBLL1 FIP1L1 KTN1 FLNA DHX16 ATP6V1A PUM2 SGPL1 SMARCA4 PRRC2C EIF5B RABGEF1 NAE1 DNAJC8 UIMC1 TYMS TIMM50 ELF2 TRAFD1 SF3B1 SRM ZFAND6 CSTF1 MITD1 USP9X ALDH1A2 CEP170 PABIR2 ATP6V1E1 PDLIM1 DHX9 MRPS21 MIF SNAP29 AGK SEC16A PDAP1 GTF2B PFKL VPS51 MLLT6 APOBEC3C GTF2A1 GAMT PLEKHA5 CWF19L2 TXN DPH5 RPAP2 TOE1 KIF4A POLDIP3 COXFA4 VPS25 TJAP1 MEIOC NCOA7 PRPF8 SH3D19 NOL6 STUB1 VDAC1 NUS1 MCRIP2 RPAP1 SSB POLA1 CCDC59 TJP2 EPB41L5 ARHGAP23 SLC7A6OS ZNF217 CLIC4 NAP1L4 TBC1D15 UTP15 VPS26A PSMD12 EIF3H UBR4 NCOR2 PRDX6 EIF4ENIF1 MTREX SIKE1 NOP14 BBX LMF2 SORBS3 NUP85 NFKBIE NECAP1 CKAP2 RPL9 WASL H2BC26 RNASEH2B ALDH3A2 THOC2 INTS12 ZNF638 MEX3A RRP8 GTPBP4 HAUS2 MRPL37 ARPC2 RPS28 ITPK1 MYO1D RNF25 HNRNPH3 CENPC IRS4 PXN ERH IARS2 CDC40 COPA SLAIN1 G6PD IFRD1 TLE3 KNOP1 TRIM25 TMED9 SKA3 PTPN1 EEF1G TRRAP ILKAP GPRIN1 OXR1 TLN1 TMEM97 TPR ZC3H7A MYO19 KIAA1191 DPH7 RBM22 EDC4 GABPB1 SLC25A6 PDCD6IP NUP153 AURKB COPRS ECPAS SUN1 ARCN1 PSAT1 NRBF2 PWP2 BIRC6 RPL5 HSPH1 RBM33 PRPS1 SIN3A EDF1 COPB2 CACYBP EIF2A CBS LATS1 TUT4 ZNF326 HNRNPDL BCOR SENP1 DNM1L PRAMEF4 USP14 ISG20L2 TUBB2A ARFIP2 FLII HNRNPA1 BRIX1 ATP5F1C TTC27 EYA3 NDC1 DUSP11 WNK1 LGALSL SRSF10 CDC20 RBM26 LASP1 R3HCC1L TBC1D13 RAB3GAP2 SBF1 SETD3 PSRC1 NPLOC4 ACTR10 LARP4 AKAP1 RNF214 DHX29 PAXBP1 LAS1L ZNF687 MFAP1 ATP6V0A1 SNCA EIF4A3 CGGBP1 PAN3 RPLP2 TECR ABLIM1 CCNA2 KPNA1 RPS27A RTN3 CDKAL1 SAP30BP ARFGAP3 RPL8 GPKOW RALGAPA1 ATR CCT5 NIPBL TMT1A CAPZB SH3GLB1 RNPEP ZMYM1 CKB PFN2 FOCAD EEF1A1 PKP2 SCML2 CTDSPL2 UBA1 DYNC1LI1 HDAC2 DPYSL2 MTDH IPO7 PDCL3 ZW10 BLM RPS23 ZNF776 RPTOR TUFM SACK1H ZC3H7B ABCA4 VDAC2 SECISBP2 TUBB6 SLC33A1 HSPA4L ZNF696 CDCA5 TCEANC BPNT1 ENO1 LIG3 ZMYM4 PHGDH B3GALT6 CKAP2L RAB11FIP1 N4BP2L2 RPL22 MRPL22 DARS1 GEMIN5 EMSY LCLAT1 CHMP4A FBXO22 LUC7L3 ESYT1 WDR44 RPS15A NOP9 LPCAT1 CWF19L1 NOM1 UQCRC2 AFDN HK2 ZRANB2 AAAS BAZ2A SRP14 MCM10 NOPCHAP1 PHKA1 ZNF598 LZIC CIP2A USP36 PSMD4 YWHAE EHBP1 SMAP1 LUZP1 VBP1 APEX1 SLK ALMS1 TAF2 MAP3K2 KDM1B SDCBP RAD51AP1 PDCL KIAA1671 KPNA3 AKT1S1 CEP85 ABCF1 RAD18 PRPSAP1 GINS4 PSMD3 TBCD COA7 HAUS6 DCTN2 PUM1 GLCCI1 COIL SMARCA5 ADSS2 ORC2 CHD1L TBCE PRPF3 POM121C MACROH2A1 ZC3HAV1L ZNF644 ACP1 RBM7 ZNF512B FABP5 C1orf198 TCEAL1 PTPN23 RPS21 NFX1 ZNF557 BAG2 SAR1A TAB1 SERPINB3 PPME1 RBM5 HSP90AB1 HMCES RTKN TIMCC TP53BP2 SNRPB FAM120B GPATCH2 DAD1 DOT1L SLU7 PQBP1 NECAP2 MAP2K2 PFDN6 BTF3 CDK2 HSDL1 INTS5 ABCE1 UBE2V1 YEATS4 LIMA1 PPP6R3 ACTR3 FITM2 FASN RPS19 MZT2A TP53 RPS9 CDKN2A PTPN13 PBRM1 TTK SPAST AP4E1 DDX39B MBNL1 CYFIP2 LYPLAL1 NASP RPL18 SEC24B PCBP2 PYGB SNRPD2 AP2B1 MRNIP FARSB PAPOLA ELAC2 PGM1 SPCS2 MAP2K4 MARS2 ALG10B HNRNPD PFN1 ACTR2 SPTY2D1 ARPC3 PABPC1 OXSR1 CCDC85C AGPS FMR1 DIPK1B LSG1 RPS24 GDI2 MAGOHB HEBP1 CDKN2AIP SFI1 HNRNPM PTPN11 NAA30 RPS19BP1 MSH2 SMARCB1 HNRNPU STMN1 RPL21 ZNF107 CD2BP2 ZNF317 RACGAP1 TES NSFL1C CHEK1 NACC1 LIN28B PRPF6 FOXK1 ZNF318 MACO1 UACA PSPC1 MEF2D C18orf21 NUP107 CSRP2 RAPH1 SRRT TPD52L2 DPYSL4 NUP88 NPEPPS KIF22 NUP43 SRSF3 CWC25 PALM2AKAP2 SLC25A5 RPL23A PLEKHA1 MYO6 SNRPA1 TTC39C CLIC1 UBA6 RBMS2 ITPA RAC1 PAK2 JUP DIDO1 RPS6KA1 DYNC1LI2 RRS1 GFPT1 URB1 RNF169 CHD1 TNPO1 RADX DBNL NELFB CCDC50 CLCC1 PREP IGF2BP1 TOMM70 VIM CLMN RAPGEF6 NIFK TTC4 NUP93 TTLL12 UBAP2L FBL RECQL5 UBE2T GTF3C5 H2AZ1 TXNL4B MRPS14 TUBG1 ELOVL1 H1-4 MED16 SASS6 CFAP97 GAK XRN1 DNAAF5 NOTCH2 PDLIM7 CCT8 POLRMT BZW2 HEATR3 CCDC8 DCP1B TRMT11 PLA2G4A HNRNPK EFTUD2 MAPT PPP1CC MDN1 DHX8 GSTCD RAB8A PKMYT1 HOXA10 NFATC2IP KIF1B TACC1 CHD8 STT3A R3HDM1 ATF7IP HJURP SNX9 ANKHD1 ZNF195 FAM171A2 HACD3 LLPH NACA RPAP3 DIAPH3 GIT1 S100A8 CNN3 ANAPC1 ZNF280C PRDX3 PDE12 BAG3 PDLIM3 MPP1 ATAD1 DRG1 ADISSP DCP2 NTPCR UBFD1 YAP1 GABPA AARS2 N4BP1 BLOC1S2 ENSA C11orf58 MYO1E CSTF2 TFCP2 CRTC3 MYCBP2 ALDH9A1 WDR75 MTHFD1L ESAM CELF1 DCTPP1 LENG8 HOXB9 DYNC1H1 PAIP1 EIF2S1 PLS3 KIF18B ARPC1B MCM4 NSF DNAJC13 SDE2 GRK2 SMPD4 SNRPC AHCYL1 NUCKS1 DDHD1 AMOT UBE2O STAMBP PEX19 VPS72 ZC3H8 RAB11FIP2 HTT WARS1 DDX52 CHAF1A CREBBP GPATCH1 SAMHD1 PRAF2 GTF2F1 STXBP5 RCL1 RPL36 RRP12 NSMCE3 ECI2 ALDH1B1 GTF2I EIF3M RAF1 CNOT12 DHCR24 LRIF1 TBCB UBA5 ARL3 RPL19 UBE3C SIPA1L3 DNAJA1 TSLIG2 RAN SYAP1 CSNK2B NOP56 RTN4 DDX49 VASP USP54 SNX17 CCNK VAPB PDIA3 KRT16 CDV3 NCBP1 CAD MRPL38 RAVER2 HEXIM1 TMEM9 IGF2BP3 SPAG9 SURF6 NUMBL LARS2 KRT25 SRA1 NAV1 SNRPD3 RARS1 RFC3 GLA CFAP36 PRKDC OBI1 UQCRFS1 SRRM2 CASP3 CBL ZNF516 CSDE1 ALDH7A1 PALD1 SIPA1L2 DNAJC9 PCCA PIAS2 PI4KA G3BP2 TOP2A SRPRB GSE1 PDCD11 CCDC124 GTF3C4 ZNF765 RPL7L1 ZNF148 RAB9A SMG6 PAICS PHF5A TPT1 NEK1 PHKB NUSAP1 CUL2 PACSIN2 RPL14 CFAP20 BAZ1A RCC2 PHF6 STX5 VRK1 ZNF48 PPP2R2A TBL3 NCAPD2 CTPS1 OGA UTP14A EEF1B2 WDR24 BCCIP EIF3D ZNF555 AUP1 ASPM ESPL1 SMG7 H1-2 PPP2R1A TWF2 SMNDC1 QRICH1 HNRNPC SNX5 CBFB KRT10 LYPLA2 IRF2BP1 ARHGEF7 SLC3A2 PRDM12 THOC3 PKM CLUH IBTK RBMX RIOK1 KRT2 DFFA NCDN PCYT2 WIPF2 RPS6 PTBP1 ZNF629 U2AF1 ARGLU1 MCMBP CSTF2T UBE2M SENP3 SUGT1 TRIM24 ABI1 PPAN RPL10L ATAD3B BRCA2 ZNF622 EIF4E2 MEA1 AMOTL1 RPS20 SLC7A1 SIX4 EEF1A2 ANKLE2 HSPA6 OGT WIPF3 NSDHL PSME3 SNW1 SNX2 STT3B ZNF770 BCORL1 PIK3C2A HDGF MRPL12 WDFY3 MPG INTS2 NBAS AHSA1 FAM91A1 EIF4G2 RPL13A HSP90B1 RIPK1 PHF3 KIF20A KIF2A AARS1 CTH ARRDC1 STOML2 FEN1 GPALPP1 KHDRBS1 TANC1 ADNP2 UPF1 MAP3K7 UTP20 CCDC137 COPB1 PARS2 SRSF5 CBX2 EIF3I NBEA MCCC1 ZFP36L2 CD2AP NSUN2 C1orf52 BCAS3 WDR70 STAM GATD1 UCHL5 EIF4EBP1 IARS1 CSNK1E AHCTF1 NAP1L1 TRPT1 HS1BP3 USP7 TRUB1 PIN4 AIP CYB5B FCHSD2 RRM1 RPS25 PHAX SDHB SMG1 CYB5R4 LARP1 NCAPG2 TNIK USP22 CIRSR ARPC1A ZC3HAV1 PRPS2 CIAPIN1 DCUN1D5 RFT1 CNIH4 HELZ NUDT21 EIF4G1 FTSJ3 SART1 CUL4B EEF2 CLK1 SEC31A ORC5 LRRC59 WDR33 TOMM40 RPL27A NELFE PPIA USP24 RPLP0 UBN2 TMSB10 SENP2 MBOAT7 TOPBP1 MTHFD1 CKS1B CORO7 PPM1G USP10 ADCYAP1 OSTF1 NCAPD3 CDK5 VARS1 RNF8 MAP7D1 ETFB ALB RBM25 OTUD4 SEC24C CUX1 AS3MT ZNF503 CWC15 ATAD2 BCL10 PRPF18 WDR72 KDM5C MAZ ARL2 TARBP1 XPO5 HROB SLC25A1 MCOLN1 BMS1 CCNB2 METTL13 PIH1D1 CHORDC1 PROSER2
